Paper: PMC2964658
Source: Rummagene, which extracts columns of genes from supplementary tables. Genes are given as human symbols even where the study used another organism, and not in the table's order.

Column: 1472-6793-10-19-S3.XLS-Sheet1-Unnamed_1; 1472-6793-10-19-S3.XLS-Additional_File_3-Unnamed_1
Caption: α-oxidation, β-oxidation, and PPAR-responsive genes relevant to phytanic acid metabolism (Fig. 4, Additional File **3**)  Additional file 3Detailed summary of gene expression data for cross-species comparisons. More complete gene expression data summary statistics relevant to Figure 4 are provided  Click here for file
Genes (18): CAT, HACL1, ACOX2, EHHADH, ALDH3A2, ACAA1, DBI, GOT2, AMACR, FABP1, ACOX3, SCP2, HSD17B4, PEX11A, SLC27A1, SLC27A2, ACSL1, PHYH
